Paper: PMC3016326
Source: Rummagene, which extracts columns of genes from supplementary tables. Genes are given as human symbols even where the study used another organism, and not in the table's order.

Column: 1471-2180-10-319.nxml--Primer_Sequence
Caption: The mutant dr1**2**  Primers used in this studyConstruction of the mntE- mutantME1ME2ME3ME4Complementation of the mntE- mutantME5ME6
Genes (5): FAT1, ME1, ME2, ME3, PCDHGB7
